Paper: PMC5705216
Gene lists read by software from the paper's tables and supplementary files (Rummagene). Names were converted to human gene symbols, whatever the organism studied; row order is not kept.

Column: elife-28306-fig5-data1.txt--gene_name
Caption: 13 control-treated samples and mean bisDRIP-seq score from n = 2 triptolide-treated samples. See **Figure 5—source data 1**  R-loop scoring of promoters studied in Figure 5A, B
Genes (1911): AAMDC, AARS1, ABCA5, ABCC3, ABCC5, ABCD4, ABCF1, ABCF2, ABHD13, ABHD17B, ABHD18, ABI1, ABI2, ABRACL, ABRAXAS1, ABTB2, ACAA2, ACACA, ACADM, ACBD3, ACD, ACER3, ACSF2, ACSS1, ACSS2, ACSS3, ACTG1, ACTL6A, ACTN1, ACTR10, ACTR1B, ACTR2, ACTR8, ACVR1, ACVR2A, ACVR2B, ACYP2, ADAM10, ADAM17, ADAMTS19, ADAR, ADGRF3, ADGRG1, ADGRV1, ADH5, ADIPOR1, ADM, ADSS1, AEBP2, AFG1L, AFMID, AGK, AGO2, AHCTF1, AHR, AIF1L, AK4, AKIP1, AKIRIN1, AKT2, ALDH3B2, ALKBH7, ALMS1, AMACR, AMFR, AMIGO2, ANAPC15, ANAPC16, ANAPC4, ANGEL2, ANKEF1, ANKRD12, ANKRD23, ANKRD26, ANKRD34A, ANKRD36, ANKRD40, ANKRD46, ANKRD52, ANP32A, ANXA2, AOPEP, AP1B1, AP1G1, AP1G2, AP2M1, AP4S1, AP5Z1, APBA3, APBB2, APEX1, APIP, APOLD1, APP, APPBP2, APTX, ARAP1, ARFGAP2, ARFGEF1, ARFIP2, ARGLU1, ARHGAP30, ARHGAP5, ARHGDIA, ARHGEF17, ARHGEF26, ARHGEF28, ARID1A, ARID2, ARID4A, ARID4B, ARIH1, ARL14EP, ARL2, ARL3, ARL5B, ARL6IP6, ARL8A, ARNT2, ARPC3, ARPC5, ARPC5L, ARRDC3, ARRDC4, ARSG, ASAH1, ASH1L, ASNS, ASPSCR1, ASXL2, ATG16L2, ATG3, ATN1, ATOSA, ATP11B, ATP13A3, ATP1A1, ATP1B1, ATP23, ATP2A1, ATP5MC1, ATP5MC3, ATP5PF, ATP6V1A, ATP6V1C1, ATP6V1C2, ATP6V1F, ATP8B2, ATXN1L, ATXN2L, ATXN3, ATXN7, ATXN7L2, ATXN7L3B, AVL9, B3GNT2, BAG3, BAMBI, BAZ1B, BAZ2A, BBX, BCAM, BCAS1, BCAS3, BCKDHA, BCL2, BCL2L2, BCL2L2-PABPN1, BCL3, BHLHE40, BHLHE41, BICD1, BICRA, BIRC6, BLVRA, BMI1, BMP7, BMS1, BPTF, BRD2, BRIP1, BRIX1, BRWD1, BTBD10, BTBD3, BTC, BTF3, BZW1, C11orf24, C12orf76, C14orf132, C17orf58, C19orf12, C19orf81, C1QTNF6, C1orf52, C1orf53, C20orf204, C21orf91, C2CD3, C3orf70, C6orf132, C6orf136, C6orf141, CA5B, CALM1, CALM2, CAMK2D, CAMK2N1, CAMKMT, CAMSAP2, CAND1, CANT1, CANX, CAP2, CAPRIN1, CARMIL1, CASP2, CASP3, CASP8AP2, CATSPERG, CAV2, CBLB, CBX3, CBX4, CC2D1A, CCAR1, CCDC112, CCDC122, CCDC149, CCDC159, CCDC59, CCDC91, CCDC97, CCN5, CCNB1, CCND1, CCNDBP1, CCNE2, CCNG2, CCNI, CCNO, CCNT2, CCSAP, CCSER1, CCT2, CCT6B, CCT8, CD63, CD68, CD99, CDADC1, CDAN1, CDC42EP1, CDC42SE1, CDC73, CDCA2, CDCA7L, CDK12, CDK13, CDK18, CDK4, CDK8, CDK9, CDKN1A, CDKN3, CDV3, CDYL, CELF1, CEP135, CEP350, CEP41, CEP57, CEP70, CEP95, CERK, CERS2, CERS4, CERS6, CETN3, CFAP206, CFL2, CGGBP1, CHCHD2, CHCHD7, CHCT1, CHD2, CHD9, CHDH, CHEK2, CHMP3, CHMP4C, CHTOP, CIAO1, CIB1, CIC, CIZ1, CKS1B, CLCN2, CLN6, CLN8, CLSPN, CLTC, CLU, CMAS, CMC1, CNGA4, CNIH3, CNOT11, CNOT2, CNOT4, CNOT6L, CNOT8, CNPPD1, COA5, COBL, COIL, COL1A1, COMMD8, COMT, COPA, COPB1, COPRS, COX11, COX17, CPE, CPEB4, CPNE3, CPSF3, CPSF6, CRACR2B, CREB1, CREB3L1, CREB3L4, CREM, CRPPA, CRTC2, CRYZL1, CSAD, CSE1L, CSK, CSKMT, CSNK1D, CSTF1, CTBP2, CTDSP1, CTDSP2, CTTNBP2NL, CUL2, CUL3, CUL9, CUX1, CWC25, CXXC5, CYB5B, CYB5R1, CYB5R3, CYFIP1, CYP2R1, CYREN, CYRIB, DAB2, DAGLA, DAP3, DARS1, DCAF16, DCAF6, DCAKD, DCBLD1, DCUN1D4, DCUN1D5, DDB2, DDIT3, DDX3X, DDX54, DDX59, DDX6, DECR1, DENND1A, DENND1B, DENND2D, DENND4B, DESI1, DGKA, DGKE, DGKH, DGKZ, DHPS, DHRS3, DHX40, DIABLO, DIPK2A, DKK1, DLG3, DLG4, DLL4, DLX2, DMAC2, DMC1, DMKN, DMPK, DMWD, DMXL1, DNAJA1, DNAJB1, DNAJB11, DNAJC10, DNAJC13, DNASE1, DNM1L, DOK3, DOLK, DOP1A, DPF2, DPP3, DPY19L1, DPY19L4, DRC5, DRC8, DSTN, DTX3L, DUSP1, DUSP4, DVL3, DYNLL1, DYNLL2, DYNLRB1, DYRK1A, DYRK2, E2F3, E2F4, EAF2, ECD, EEF1D, EEF1G, EEPD1, EGLN2, EHBP1L1, EID1, EIF1AD, EIF2D, EIF3B, EIF3J, EIF4A1, EIF4A2, EIF4B, EIF4G1, EIF4G3, ELF1, ELF3, ELOVL1, ELOVL6, EMC7, EMP2, EMSY, ENTPD7, ENY2, EOLA1, EP300, EPAS1, EPC1, EPC2, EPHA7, EPN3, EPOR, EPS8, EPS8L1, ERBB2, ERGIC1, ERICH6, ERN1, ERP29, ERRFI1, ESR1, ESR2, ESRP1, ESRP2, ESRRA, ETF1, ETV6, EVL, EWSR1, EXOC4, EXOC6, EXOC7, EXOC8, EXOSC6, EXT1, EZH2, EZR, F11R, FAAP100, FAM110C, FAM111A, FAM120AOS, FAM131A, FAM149B1, FAM168B, FAM174B, FAM180B, FAM219A, FAM219B, FAM47E, FAM53C, FANCG, FAR1, FAR2, FASTK, FBRS, FBXL19, FBXL20, FBXL3, FBXL4, FBXO28, FBXO32, FBXW11, FBXW2, FBXW4, FCRLB, FDPS, FDX2, FER, FERMT3, FFAR2, FGFR1, FGFR1OP2, FGFR4, FHL2, FHOD1, FIS1, FKBP4, FKBP9, FLAD1, FLOT1, FLVCR2, FNBP1, FNDC3B, FOSL2, FOXA1, FOXD1, FOXM1, FOXN2, FOXN3, FOXO3, FOXO6, FRAT2, FRS2, FSTL3, FTO, FUT8, FXR1, FXYD3, FZD6, G3BP2, GABPA, GABPB2, GALNT2, GALNT4, GALNT7, GAPDH, GAPVD1, GATA3, GCLC, GDAP2, GDPD1, GDPD3, GGA2, GGNBP2, GGPS1, GID4, GID8, GINM1, GIPC1, GJC2, GLCCI1, GLIPR1L2, GLMP, GLS, GMCL1, GNA12, GNA13, GNAS, GNG12, GNL1, GNPNAT1, GOLPH3, GORAB, GORASP2, GOSR1, GPC6, GPD2, GPHA2, GPN3, GPR108, GPR139, GPR160, GPR39, GPRC5C, GRAMD1A, GRAMD2B, GRB14, GRB7, GREB1, GRHL1, GRTP1, GSAP, GSDMA, GSE1, GSK3B, GSS, GSTM4, GTF2H5, GTF3C4, GTPBP3, GUCY1A1, GUSB, H1-10, H1-2, H1-3, H1-4, H1-5, H2AC11, H2AC8, H2AZ2, H2BC12, H2BC21, H2BC5, H3C2, H4C16, HACL2, HARS1, HBP1, HCFC1, HDAC6, HDDC2, HDGF, HDHD3, HEBP1, HECTD1, HECTD2, HELB, HERC4, HERPUD1, HERPUD2, HES6, HEXIM1, HIBADH, HIF1AN, HIGD2A, HIPK2, HIPK3, HIVEP1, HIVEP2, HJURP, HLA-C, HLA-DMA, HLCS, HMBOX1, HMGB1, HMGB2, HMGCS1, HMGN2, HMGXB4, HNRNPA2B1, HNRNPA3, HNRNPAB, HNRNPC, HNRNPD, HNRNPDL, HNRNPF, HNRNPLL, HOOK1, HOOK2, HOXB13, HOXB3, HOXC11, HOXC13, HOXC4, HOXC9, HSCB, HSPA13, HSPA5, HSPB1, HSPH1, HTT, HYCC1, HYPK, IAH1, IARS2, ICA1, ID1, ID2, IDNK, IER5, IFNGR1, IFT88, IGF2BP1, IGF2BP2, IGSF3, IGSF9, IKZF4, IL1RAP, ILF2, ILK, ILRUN, IMPA2, IMPDH1, ING2, INHBB, INO80, INSIG2, INTS10, INTS12, INTS3, INTS6, INTS6L, INTS9, IPPK, IQANK1, IQCB1, IQGAP3, IREB2, IRF2, IRF3, IRF9, IRX3, IRX5, ISG20, ITCH, ITGA3, ITGA7, ITGB1BP1, ITM2B, ITPA, ITPK1, ITPR2, ITPRID2, ITSN1, IVD, JADE2, JARID2, JMJD4, JTB, JUN, JUNB, KALRN, KAT5, KAT6B, KAT7, KATNAL2, KATNIP, KBTBD2, KCMF1, KCNG1, KCNJ11, KCNK1, KCNMB4, KCTD1, KCTD21, KCTD3, KCTD7, KDELR1, KDELR2, KDM1B, KDM2A, KDM6B, KEAP1, KHDC4, KHNYN, KIAA0040, KIAA0319L, KIAA1217, KIDINS220, KIF16B, KIF1C, KIF22, KIF2A, KIF2C, KIF5B, KIFBP, KLF10, KLF11, KLF5, KLHDC1, KLHDC3, KLHL18, KLHL25, KLHL36, KLHL42, KMT2C, KMT2E, KMT5C, KNTC1, KPNA1, KPNB1, KRAS, KRCC1, KRIT1, KRT15, KRT18, KRT19, KRT8, KYAT3, L3MBTL3, LACC1, LACTB, LAMC1, LAMTOR1, LAMTOR2, LARGE1, LARP1, LASP1, LCN12, LCOR, LDB1, LDHA, LDLR, LEKR1, LEMD3, LGR4, LIG3, LIMS1, LIN7A, LIN7C, LIPT2, LIX1L, LMBR1, LMBRD2, LMNA, LMO4, LMX1B, LPCAT3, LPP, LRATD1, LRATD2, LRBA, LRP10, LRP6, LRRC20, LRRC23, LRRC58, LRRC59, LRRC8A, LRRC8E, LSR, LTAP1, LTBR, LUC7L2, LUC7L3, LY6E, LYPD3, LYRM1, LYSMD3, LZTS2, MACROD2, MADD, MAF, MAGED2, MAGI3, MAL2, MAP3K1, MAP3K8, MAP4K4, MAPKAP1, MAPKAPK2, MARCHF6, MARCHF7, MARK2, MARVELD3, MAST4, MATN2, MAZ, MB21D2, MBD1, MBD6, MBTD1, MCF2L, MCM7, MEAK7, MECOM, MED1, MED13L, MED24, MEF2D, MEPCE, METTL25, MEX3B, MGAT4B, MGST1, MIA3, MIB1, MIDEAS, MIDN, MIEN1, MIER1, MINK1, MIOS, MIPOL1, MLF1, MLLT6, MMD, MMGT1, MNMIP1, MNT, MOB3C, MOGS, MON1B, MORF4L1, MPC2, MPHOSPH8, MPLKIP, MRPL14, MRPL19, MRPL21, MRPL23, MRPL27, MRPL39, MRPL45, MRPS28, MRPS35, MRTFA, MSH3, MSL1, MSL2, MSMO1, MSRB2, MTA3, MTBP, MTERF3, MTFR1, MTFR2, MTIF3, MTMR14, MTMR4, MTPN, MTRES1, MUS81, MUTYH, MXRA5, MYADM, MYC, MYCN, MYL11, MYL6, MYNN, MYO10, MYO15B, MZT1, MZT2A, N4BP2, NAA30, NAA35, NAA50, NAAA, NAB2, NADK2, NAGK, NAMPT, NBEA, NBEAL1, NBN, NCKAP1, NCKAP5L, NCOA2, NCOA3, NCOA4, NCOA6, NDEL1, NDUFAF1, NDUFB9, NDUFS8, NDUFV2, NEBL, NECTIN4, NEDD4, NEDD4L, NEDD8, NEK7, NEK8, NET1, NF1, NFAT5, NFIA, NFIB, NFKB2, NFKBIA, NFKBID, NFKBIZ, NFU1, NGLY1, NGRN, NHERF1, NIBAN2, NINL, NIPA2, NIPAL1, NIPBL, NKX3-2, NMT2, NOL3, NOM1, NOP2, NPAS3, NPAT, NPC1, NPEPL1, NPHP3, NPM1, NR1H2, NR2C2, NR2F6, NR4A1, NR4A2, NRBF2, NRBP1, NRCAM, NRDE2, NSD1, NSMAF, NSMCE2, NSRP1, NT5DC3, NTAQ1, NUBP1, NUCB2, NUCKS1, NUDC, NUDCD2, NUMB, NUP153, NUP54, NUP93, NXPE3, NXT1, OCEL1, OCIAD2, OCLN, OCRL, OGA, OGDH, OGFR, OMA1, ORC4, ORMDL2, OSBPL10, OSBPL7, OSBPL9, OTULIN, OVOL1, OXR1, P2RY11, P2RY2, P4HA1, PAAF1, PABIR2, PABPC1, PAFAH1B2, PAG1, PAGR1, PAIP1, PAIP2, PAK4, PANX1, PAQR6, PARP6, PATJ, PATL1, PATZ1, PAWR, PAX9, PAXBP1, PBX1, PCBP1, PCBP2, PCDH7, PCF11, PCGF2, PCNP, PCSK7, PCTP, PDCD10, PDCD4, PDE11A, PDGFB, PDK2, PDP1, PDRG1, PEDS1, PEX14, PEX16, PEX19, PFDN4, PFDN6, PFKP, PGAM1, PGAP3, PGM1, PGM3, PGR, PHACTR2, PHB1, PHB2, PHC3, PHF12, PHF14, PHF7, PHLDA1, PHOSPHO2, PHPT1, PI4KB, PICALM, PIGO, PIGU, PIGW, PIK3C2A, PIK3C2B, PIK3C3, PIK3CA, PIK3IP1, PIP4K2A, PIP4P1, PIP4P2, PISD, PITRM1, PITX1, PJVK, PKM, PKP4, PLA2G12A, PLAG1, PLCB1, PLEKHA3, PLEKHA5, PLEKHA8, PLEKHF2, PLEKHG2, PLEKHG3, PLEKHH1, PLEKHO2, PLK2, PLPBP, PLPPR2, PLXDC1, PLXDC2, PMEPA1, PML, PMM1, PMS2, PNKD, PNP, PNRC1, POGK, POGZ, POLDIP2, POLG2, POLI, POLQ, POLR1D, POLR1G, POLR2A, POLR2H, POLR2K, POLR3E, POMGNT1, POU2F2, POU3F2, PPAT, PPFIA4, PPFIBP1, PPIA, PPIH, PPL, PPM1D, PPM1H, PPP1CA, PPP1CC, PPP1R10, PPP1R11, PPP1R12A, PPP1R3B, PPP1R3E, PPP2CA, PPP2CB, PPP2R2A, PPP2R3A, PPP3CB, PPP4R3A, PPP4R3B, PPP6R3, PPRC1, PRCC, PRCP, PRDM6, PRDX1, PRELID1, PRELID3A, PREX1, PRICKLE2, PRKAA1, PRKAA2, PRKACB, PRKAG1, PRKCE, PRKCI, PRKCSH, PRKDC, PRKG1, PRKRA, PRLR, PRMT1, PRMT2IP, PRMT3, PRMT6, PRORP, PRPF3, PRPF38B, PRPF40A, PRPF40B, PRR11, PRR12, PRR3, PRR4, PRRC2B, PRSS22, PRSS23, PSD3, PSD4, PSMB3, PSMB6, PSMC3, PSMC4, PSMD12, PSMD4, PSME2, PSME4, PSPH, PSRC1, PTCH1, PTDSS1, PTEN, PTGES2, PTGES3, PTGR3, PTMS, PTPA, PTPN1, PTPN12, PTPN2, PTPN4, PTPN9, PTPRF, PTRH2, PURA, PUS1, PWWP2A, PYGO2, R3HDM1, R3HDM2, RAB10, RAB11A, RAB1A, RAB1B, RAB22A, RAB28, RAB31, RAB3IP, RAB5B, RAB6A, RABEP1, RABGAP1, RABGAP1L, RABGGTA, RAD1, RAD21, RAD23B, RAD51C, RAD51D, RAE1, RALA, RALGPS1, RALY, RANBP17, RANBP9, RAP1B, RAP1GAP, RASA1, RASL10A, RASSF7, RBAK, RBBP7, RBFOX2, RBM33, RBM34, RBM38, RBM42, RBMS1, RBPJ, RC3H2, RCHY1, RCOR3, RDH13, REEP3, REL, RELA, RER1, REST, RETREG1, REV1, REV3L, RFC1, RFC3, RFX7, RGL2, RHOA, RHOB, RHOBTB3, RHOD, RHOG, RIC8B, RICTOR, RIMKLB, RIMOC1, RIN1, RINT1, RIOX1, RIPK2, RMDN1, RMDN3, RNF123, RNF138, RNF139, RNF146, RNF214, RNF31, RNF39, RNF7, RNFT1, RPL15, RPL19, RPL22, RPL22L1, RPL23, RPL3, RPL30, RPL37, RPL38, RPL4, RPL7A, RPP25L, RPP38, RPS14, RPS27, RPS3, RPS6KA4, RPS6KB1, RPS9, RREB1, RRM2B, RRP8, RRS1, RSAD1, RSPH1, RTCA, RTF1, RTN4, RUFY1, RUSC1, RUVBL1, RWDD3, S100A13, S100A16, S100A4, S1PR3, SACK1E, SAE1, SAMD12, SAMD13, SAMD4A, SAMD8, SAP18, SAP30, SAT1, SATB1, SCAF11, SCAF8, SCNN1A, SCRN1, SCUBE2, SCYL1, SCYL2, SCYL3, SDC1, SDC2, SDCCAG8, SDR39U1, SEC16A, SEC23A, SEC24C, SEH1L, SELENOH, SELENON, SEMA4B, SENP1, SENP8, SEPTIN1, SERF2, SERGEF, SERINC1, SERINC5, SERPINH1, SERPINI1, SERTAD2, SERTAD3, SESN1, SET, SETD1B, SETD5, SETD7, SF1, SF3B2, SFMBT2, SFSWAP, SFT2D2, SFXN2, SGMS1, SGO1, SGSH, SH2B1, SH2D3A, SH2D6, SH3BP5, SH3GLB2, SHCBP1, SHLD2, SHOC2, SHPRH, SHROOM3, SIAH2, SIK2, SIN3A, SIPA1L1, SIRT1, SIRT6, SIX4, SKA2, SKP2, SLAIN2, SLC12A7, SLC19A2, SLC1A5, SLC23A1, SLC24A3, SLC25A29, SLC25A36, SLC27A3, SLC29A1, SLC29A2, SLC2A1, SLC2A10, SLC2A13, SLC2A8, SLC30A7, SLC35A5, SLC35B4, SLC35C1, SLC35H1, SLC38A1, SLC38A12, SLC39A1, SLC39A11, SLC39A6, SLC3A2, SLC4A2, SLC50A1, SLC71A1, SLFN5, SLIT1, SMAD6, SMAD7, SMARCA5, SMG1, SMG5, SMG6, SMG7, SMG8, SMIM12, SMIM14, SMIM15, SMIM19, SMYD3, SNAI1, SNAP47, SNF8, SNRPB, SNRPC, SNRPD1, SNRPD3, SNX1, SNX13, SNX16, SNX33, SOCS1, SOCS6, SOD2, SOWAHB, SOWAHC, SOX13, SOX2, SP1, SP3, SPACA6, SPAG9, SPAST, SPATA20, SPATS2, SPEN, SPOP, SPOUT1, SPPL3, SPSB2, SPTAN1, SQLE, SRD5A1, SREBF1, SRF, SRP72, SRR, SRSF3, SRSF7, SRSF9, SSH2, SSH3, SSR2, ST20-MTHFS, ST3GAL1, ST8SIA6, STAG2, STARD10, STARD13, STARD3, STARD4, STAT3, STC2, STK17A, STK38L, STK4, STOML1, STOML2, STON1, STRADB, STRN3, STT3B, STX16, STX3, STX6, STX7, STXBP1, STXBP4, STYXL1, SUB1, SUCO, SUMF2, SUPT20H, SUPT3H, SUPT4H1, SUPT6H, SVIP, SYNCRIP, SYNE2, SYNE4, SYNJ2, SYNRG, SYPL1, SYTL2, TADA3, TAF10, TAF11, TAF1D, TAF8, TANC1, TAOK1, TAOK3, TARBP2, TARS1, TASOR, TATDN1, TBC1D1, TBC1D12, TBC1D5, TBC1D9, TBCC, TBK1, TBPL1, TBX2, TBX3, TBXAS1, TC2N, TCAF1, TCAP, TCEA1, TCEA3, TCF12, TCF7L2, TCP11L2, TENT2, TENT5A, TENT5B, TEP1, TERF1, TFAP2A, TFAP2C, TFAP4, TFG, TFRC, TGFBRAP1, TGIF1, TGIF2, THAP2, THAP7, THBS3, THRA, THTPA, TIGAR, TIMM13, TINF2, TJP1, TJP3, TK1, TKT, TLE3, TLE4, TM7SF2, TM9SF1, TMBIM6, TMC4, TMCC1, TMCO4, TMEM120A, TMEM132A, TMEM161B, TMEM208, TMEM25, TMEM267, TMEM63B, TMEM65, TMEM79, TMEM87B, TMPRSS2, TMSB10, TMX3, TNFAIP1, TNIP1, TNK2, TNS2, TNXB, TOB1, TOB2, TOM1L1, TOMM34, TOP2B, TOP6BL, TOR3A, TOX4, TP53BP1, TP53INP1, TPBG, TPD52, TPD52L1, TPI1, TPM1, TPM3, TPMT, TRAF4, TRAF5, TRAM1, TRAPPC6A, TRAPPC6B, TRAPPC8, TRAPPC9, TRDMT1, TRIB1, TRIM13, TRIM2, TRIM3, TRIM33, TRIM36, TRIM8, TRIP4, TRIR, TRMT1, TRMT1L, TRNAU1AP, TROAP, TRPM7, TRPS1, TSC22D1, TSC22D2, TSGA10, TSPAN14, TSPAN15, TSPAN9, TSSK3, TTC21B, TTC31, TTC33, TTC39A, TTC39C, TTC6, TTC7B, TTC8, TTPAL, TUBA1B, TUBA1C, TUBB, TUBB6, TUBG1, TUBGCP3, TUBGCP5, TUFM, TULP3, TWF1, TWSG1, TXLNG, TXN, TXNDC16, TXNL1, TYW2, U2AF1L4, U2AF2, UBA3, UBAP1, UBAP2L, UBE2D2, UBE2D3, UBE2E2, UBE2K, UBE2R2, UBE2Z, UBIAD1, UBL3, UBL5, UBR5, UBTD2, UBXN2A, UBXN2B, UCHL5, UGCG, UGDH, ULK1, ULK3, UNC119B, UNC45A, UNC50, UNC93B1, UNG, UPF2, UQCRQ, URM1, USF2, USO1, USP22, USP25, USP32, USP34, USP38, USP42, USP45, USP51, USP54, USP7, USPL1, UST, UTP18, UTP23, UTP3, UTP4, VAMP4, VASH2, VASP, VCP, VEGFA, VEGFB, VIM, VMP1, VPS13B, VPS26C, VPS29, VPS37A, VPS4B, VPS51, VPS72, WASHC5, WBP11, WBP1L, WBP4, WDR1, WDR26, WDR3, WDR46, WDR47, WDR6, WDR77, WDR83OS, WDR91, WFS1, WHAMM, WIPF2, WIPI2, WRN, WWC3, WWP1, XBP1, XPO4, XRCC2, XRCC3, XRN1, XYLT2, YAF2, YEATS2, YJU2B, YME1L1, YRDC, YTHDF3, YWHAB, YWHAH, YWHAQ, YWHAZ, YY1, YY1AP1, ZBED5, ZBTB10, ZBTB26, ZBTB35, ZBTB37, ZBTB9, ZC2HC1A, ZC3H11A, ZC3H4, ZCCHC10, ZCWPW1, ZCWPW2, ZDHHC14, ZDHHC17, ZDHHC23, ZFAND1, ZFAND6, ZFC3H1, ZFHX2, ZFP36L1, ZFP64, ZFR, ZFYVE16, ZFYVE19, ZHX2, ZKSCAN2, ZMIZ1, ZMIZ2, ZMYM2, ZNF148, ZNF181, ZNF217, ZNF24, ZNF248, ZNF254, ZNF281, ZNF292, ZNF331, ZNF33A, ZNF391, ZNF397, ZNF398, ZNF425, ZNF433, ZNF440, ZNF442, ZNF444, ZNF462, ZNF480, ZNF516, ZNF529, ZNF563, ZNF567, ZNF580, ZNF616, ZNF622, ZNF625, ZNF639, ZNF641, ZNF653, ZNF654, ZNF687, ZNF695, ZNF700, ZNF703, ZNF709, ZNF710, ZNF737, ZNF740, ZNF768, ZNF771, ZNF780B, ZNF785, ZNF786, ZNF791, ZNF823, ZNF829, ZNHIT6, ZRSR2, ZSCAN20, ZSWIM9, ZXDC

Column: elife-28306.nxml--Gene
Caption: two features to identify the genes that show the strongest association with R-loop structures (**Table 1**)  The 25 genes that were most strongly associated with transcription-dependent sense-strand R-loop structures in the region between the transcription start site and + 250 bpMALAT1CTB-58E17.1RHOBNEAT1HIST1H2BCSTX16ARFIP2HIST1H2BGXBP1TM7SF2DNAJB1HIST1H2BKMIEN1NFKBIARP11-166B2.1SRSF3LASP1RPPH1HIST4H4RPL23HIST1H2BDGSSHIST1H1ESRSF7TPM3
Genes (18): ARFIP2, DNAJB1, GSS, H1-4, H2BC12, H2BC5, H4C16, LASP1, MIEN1, NFKBIA, RHOB, RPL23, SRSF3, SRSF7, STX16, TM7SF2, TPM3, XBP1
